Paper: PMC6198177
Gene lists read by software from the paper's tables and supplementary files (Rummagene). Names were converted to human gene symbols, whatever the organism studied; row order is not kept.

Column: Data_Sheet_1.docx-0-Unnamed_0; Data_Sheet_1.docx-1-Study
Caption: and suicide terms, (ii) neuroimaging terms, and (iii) psychiatric disorder terms (Table 1 and **Supplementary Material**)  Click here for additional data file
Genes (19): RPS5, RPS18, PSMD1, RPS27, RPS19, HTR1E, RPS23, RPS26, RPS24, RPS15, RPS21, RPS20, RPS17, RPS28, RPS29, FAU, RPS25, RPS13, RPS16

Column: Data_Sheet_1.docx-2-Construct
Caption: and suicide terms, (ii) neuroimaging terms, and (iii) psychiatric disorder terms (Table 1 and **Supplementary Material**)  Click here for additional data file
Genes (10): C5, C3, SUPT20H, C2, PLAC8, C9, C6, C4A, C12orf57, C7
